Paper: PMC12374926
Gene lists read by software from the paper's tables and supplementary files (Rummagene). Names were converted to human gene symbols, whatever the organism studied; row order is not kept.

Column: 262_2025_4146_MOESM7_ESM.xlsx-NKclus_DGE-gene
Genes (594): ABCB1, ABHD17A, ACTB, ACTG1, ADAMTS17, ADD3, ADGRE5, ADGRG1, ADRB2, AFF3, AHNAK, AK5, AKR1C3, ALOX5AP, ANKRD44, ANXA1, ANXA2, ANXA4, ANXA5, ANXA6, AOAH, APLP2, AREG, ARHGAP25, ARHGAP9, ARL4C, ARL5B, ARL6IP5, ARPC2, ARPC5, ARPC5L, ARRB2, ASCL2, ATP1A1, B2M, BCL2A1, BCO2, BHLHE40, BIN1, BIN2, BRD2, BTG1, BTG2, BTN3A2, C12orf57, C12orf75, C1orf162, C1orf21, CALM1, CAPG, CAPN2, CAPNS1, CARD16, CAST, CCL3, CCL3L1, CCL4, CCL4L2, CCND3, CCNH, CCNL1, CD160, CD2, CD226, CD247, CD300A, CD37, CD38, CD3D, CD3E, CD3G, CD44, CD47, CD52, CD53, CD55, CD63, CD69, CD7, CD74, CD81, CD83, CD8A, CD8B, CD96, CD99, CDC25B, CDC42EP3, CDC42SE1, CEBPB, CEBPD, CEMIP2, CEP78, CERK, CFL1, CHORDC1, CHST2, CISH, CITED2, CKLF, CLDND1, CLIC3, CLPTM1, CMC1, CMKLR1, CNN2, COL6A2, COTL1, CREM, CRIP1, CRTAM, CSF2, CSRNP1, CST7, CTSW, CX3CR1, CXCR2, CXCR3, CXCR4, CXCR6, CYBA, CYCS, CYRIB, CYTH1, DAB2, DBI, DDX3X, DDX5, DENND2D, DHRS7, DIAPH1, DIP2A, DNAJA1, DNAJB1, DNAJB4, DOK2, DSTN, DTHD1, DUSP1, DUSP10, DUSP2, DUSP5, DUSP6, EEF1A1, EEF1B2, EEF1G, EFHD2, EGR1, EGR2, EIF1, EIF4A1, EIF4A3, EML4, EMP3, EOMES, ERBB2, ERN1, F2R, FAM177A1, FASLG, FAU, FCER1G, FCGR2B, FCGR3A, FCRL6, FGFBP2, FLNA, FOS, FOSB, FOSL2, FTH1, FTL, FXYD5, FYN, GABARAP, GADD45B, GIMAP5, GIMAP7, GK5, GLIPR2, GLRX, GNAI2, GNG2, GNLY, GNPTAB, GPR141, GPR183, GPR65, GPSM3, GRAMD1A, GSTM2, GSTP1, GYG1, GZMB, GZMH, GZMK, H1-10, H1-3, H1-4, H3-3A, H3-3B, H4C3, HAVCR2, HDAC9, HELZ, HLA-A, HLA-B, HLA-C, HLA-DPA1, HLA-DPB1, HLA-DRA, HLA-DRB1, HLA-DRB5, HLA-E, HMGCS1, HNRNPA2B1, HOPX, HSH2D, HSP90AA1, HSP90AB1, HSPA1A, HSPA1B, HSPA6, HSPA8, HSPD1, HSPE1, HSPH1, ICAM1, IER2, IER5, IFITM1, IFNG, IFRD1, IGF2R, IGFBP7, IKZF1, IKZF3, IL10RA, IL12RB2, IL18R1, IL18RAP, IL2RB, IL2RG, IL32, IL7R, INPP4B, IRF1, IRF8, ITGAD, ITGAM, ITGAX, ITGB2, ITGB7, ITM2C, ITPR1, JAK1, JUN, JUNB, JUND, KCNA3, KDM6B, KIR2DL1, KIR2DL3, KIR3DL1, KIR3DL2, KIT, KLF2, KLF3, KLF6, KLRB1, KLRC1, KLRG1, LAIR1, LAIR2, LAPTM5, LAT2, LDB2, LETM2, LFNG, LGALS1, LGALS9B, LGR6, LIF, LIMD2, LIME1, LITAF, LPAR6, LTB, LY6E, LYAR, LZTFL1, MAP3K8, MAPRE2, MBP, MCL1, METRNL, METTL9, MIF, MSN, MT-ATP6, MT-CO1, MT-CO2, MT-CO3, MT-CYB, MT-ND1, MT-ND2, MT-ND3, MT-ND4, MT-ND4L, MT-ND5, MT-ND6, MT2A, MTSS1, MYADM, MYBL1, MYC, MYO1F, MYO1G, MYOM2, NCOR2, NCR3, NDUFB7, NFATC2, NFIL3, NFKB1, NFKBIA, NFKBID, NFKBIZ, NHERF1, NKG7, NR4A1, NR4A2, NR4A3, NSUN6, NUCB2, ORAI1, OSBPL5, OST4, OTUD5, OTULIN, OXNAD1, P2RY11, P2RY8, PABPC1, PARP15, PCSK5, PDCD4, PDE4D, PDE7A, PDLIM1, PFDN5, PGAM1, PIK3R1, PIM1, PLAC8, PLCG2, PLEK, PLEKHA1, PLEKHF1, PLEKHG3, PNRC1, PPDPF, PPIA, PPM1L, PPP1CA, PPP1R10, PPP1R15A, PPP1R15B, PPP2R5C, PRDM1, PRDX2, PRF1, PRKCB, PRMT2, PRNP, PRR5L, PRSS23, PRSS57, PSAP, PSMB10, PSMB9, PTGDR, PTGDS, PTGER4, PTMA, PXN, PYHIN1, RAB11FIP1, RAB29, RABAC1, RAP1B, RAP1GAP2, RAP2B, RASA3, RASGRP2, RASSF4, RBL2, RBM25, RCBTB2, REL, RGS1, RHOB, RHOH, RIPOR2, RPL10, RPL10A, RPL11, RPL12, RPL13, RPL13A, RPL14, RPL17, RPL18, RPL18A, RPL19, RPL21, RPL22, RPL23A, RPL24, RPL26, RPL27A, RPL28, RPL29, RPL3, RPL30, RPL32, RPL34, RPL35, RPL35A, RPL36, RPL36A, RPL36AL, RPL37, RPL37A, RPL38, RPL39, RPL4, RPL41, RPL5, RPL7, RPL8, RPL9, RPLP0, RPLP1, RPLP2, RPS12, RPS13, RPS14, RPS15, RPS15A, RPS16, RPS18, RPS19, RPS2, RPS20, RPS21, RPS23, RPS24, RPS25, RPS26, RPS27, RPS27A, RPS28, RPS29, RPS3, RPS3A, RPS4X, RPS5, RPS6, RPS7, RPS8, RPS9, RPSA, RSRP1, RUNX3, S100A10, S100A11, S100A4, S100A6, S100PBP, S1PR1, S1PR4, S1PR5, SAMHD1, SASH3, SAT1, SBK1, SELL, SELPLG, SERF2, SERPINB1, SERPINB9, SERTAD1, SESN1, SH2D1A, SH2D2A, SH3BGRL3, SH3BP5, SIRPG, SLC1A7, SLC2A3, SLC39A10, SLC4A10, SLCO4C1, SOCS1, SORL1, SPN, SPOCK2, SPON2, SPRY1, SPRY2, SRGN, SRPK2, SRSF2, SRSF5, SRSF7, SSBP3, STING1, STK17A, STK17B, STK38, SUN2, SYK, SYNE1, SYNE2, SYNRG, SYTL1, SYTL3, TAGAP, TAGLN2, TANC1, TBC1D10C, TBX21, TCF25, TCF7, TCIRG1, TECR, TENT5C, TESC, TGFB1, TGFBR3, TIGIT, TIMP1, TIPARP, TLE5, TMBIM1, TMEM107, TMSB10, TMX4, TNF, TNFAIP3, TNFRSF18, TNFRSF1B, TNFSF14, TNFSF9, TOMM7, TOX, TOX2, TPM3, TPST2, TPT1, TSC22D3, TSPAN14, TSPYL2, TTC38, TTN, TUBA1A, TXNIP, TYROBP, UBA52, UBB, UBC, UBE2F, UCP2, VCL, VIM, VPS37B, WDR74, XCL1, XCL2, YES1, YME1L1, YPEL5, YWHAB, YWHAH, ZAP70, ZBTB38, ZC3H12A, ZEB2, ZFP36, ZFP36L1, ZFP36L2, ZNF331, ZNF683

Column: 262_2025_4146_MOESM7_ESM.xlsx-Tclus_DGE-gene
Genes (2253): A1BG, AAK1, ABCB1, ABHD17A, ABI3, ABLIM1, ABRACL, ACAA2, ACAP2, ACAT2, ACOT7, ACP5, ACTB, ACTG1, ACTL6A, ACTN1, ACTN4, ACTR2, ACTR3, ACYP1, ADAM10, ADAM12, ADAM19, ADAR, ADD3, ADGRE5, ADGRG1, ADRB2, ADSS2, ADTRP, AFF4, AGTPBP1, AHCY, AHNAK, AHR, AIF1, AK2, AKAP13, AKAP5, AKAP9, AKNA, AKR1C3, AKR7A2, AKT1, ALDOA, ALKBH7, ALOX5AP, ALYREF, ANAPC11, ANKRD11, ANKRD12, ANKRD28, ANKRD36, ANKRD36C, ANKRD44, ANLN, ANP32A, ANP32B, ANP32E, ANPEP, ANTXR2, ANXA1, ANXA5, ANXA6, AOAH, AP1G1, AP1M1, AP2S1, AP3M2, APBA2, APLP2, APMAP, APOBEC3B, APOBEC3G, APOBR, APOL3, APOL6, AQP3, ARAP1, ARAP2, AREG, ARF6, ARFGEF1, ARGLU1, ARHGAP11A, ARHGAP15, ARHGAP17, ARHGAP19, ARHGAP25, ARHGAP26, ARHGAP9, ARHGDIB, ARHGEF3, ARHGEF39, ARID1B, ARID4B, ARID5B, ARIH1, ARL14EP, ARL4C, ARL5B, ARL6IP1, ARL6IP4, ARMH1, ARPC1B, ARPC2, ARPC3, ARPC4, ARPC5, ARPC5L, ARRB2, ASCL2, ASF1B, ASH1L, ASPM, ASXL2, ATAD2, ATAD5, ATF7IP, ATF7IP2, ATG10, ATM, ATP11B, ATP1B1, ATP2B1, ATP2B4, ATP5F1A, ATP5F1B, ATP5F1C, ATP5F1E, ATP5IF1, ATP5MC2, ATP5MC3, ATP5MF, ATP5MG, ATP5MJ, ATP5MK, ATP5PB, ATP5PF, ATP5PO, ATP6V0E1, ATP8A1, ATRX, ATXN1, AURKA, AURKB, AUTS2, B2M, B4GALT1, BACC1, BACH2, BAG6, BANF1, BARD1, BASP1, BATF, BAZ1B, BBLN, BCL11B, BCL2, BCL2A1, BCL2L12, BCL6, BCLAF1, BCR, BDP1, BEST1, BEX2, BEX3, BEX4, BHLHE40, BIN2, BIRC3, BIRC5, BIRC6, BLM, BLOC1S1, BLOC1S6, BLTP1, BOD1L1, BOK, BPTF, BRAF, BRCA1, BRCA2, BRD2, BRI3BP, BRIP1, BRWD1, BSG, BST2, BTF3, BTG1, BTG2, BUB1, BUB1B, BUB3, C12orf57, C12orf75, C1QBP, C1orf162, C1orf21, C1orf54, C20orf204, C21orf58, C9orf40, CA2, CACYBP, CADM1, CALM1, CALM2, CALM3, CALR, CAMK4, CANX, CAP1, CAPG, CAPN12, CAPNS1, CAPZB, CARD16, CARHSP1, CASP1, CASP3, CAST, CBFA2T3, CBFB, CBLB, CBX3, CBX5, CC2D1A, CCDC107, CCDC167, CCDC18, CCDC28B, CCDC34, CCDC88A, CCDC88C, CCL20, CCL3, CCL3L1, CCL4, CCL4L2, CCL5, CCNA2, CCNB1, CCNB2, CCND2, CCNE2, CCNF, CCNH, CCNL1, CCR1, CCR2, CCR4, CCR6, CCR7, CCR8, CCT2, CCT4, CCT5, CCT6A, CCT7, CCT8, CD160, CD164, CD2, CD200R1, CD226, CD244, CD247, CD248, CD27, CD28, CD300A, CD320, CD38, CD3D, CD3G, CD4, CD40LG, CD44, CD46, CD47, CD48, CD5, CD52, CD55, CD6, CD63, CD69, CD7, CD74, CD79A, CD79B, CD81, CD82, CD83, CD84, CD8A, CD8B, CD9, CD96, CD99, CDC14A, CDC20, CDC25A, CDC25B, CDC42, CDC42EP3, CDC42SE1, CDC42SE2, CDC45, CDC6, CDC7, CDCA2, CDCA3, CDCA4, CDCA5, CDCA7, CDCA7L, CDCA8, CDK1, CDK13, CDK17, CDK2, CDK2AP2, CDK4, CDK5RAP2, CDK6, CDKN1A, CDKN2C, CDKN2D, CDKN3, CDT1, CDV3, CEBPD, CELF2, CEMIP2, CENPA, CENPE, CENPF, CENPH, CENPK, CENPL, CENPM, CENPN, CENPP, CENPU, CENPW, CENPX, CEP152, CEP295, CEP350, CEP55, CEP57, CEP78, CEP85L, CERK, CERS6, CES1, CFL1, CFLAR, CHAF1A, CHAF1B, CHCHD10, CHCHD2, CHD1, CHD2, CHD3, CHD4, CHEK1, CHMP7, CHORDC1, CHST12, CHST2, CHTF18, CIAO2A, CIITA, CIP2A, CISD3, CISH, CIT, CITED2, CITED4, CKAP2, CKAP2L, CKAP5, CKLF, CKS1B, CKS2, CLDND1, CLEC11A, CLEC2B, CLEC2D, CLEC7A, CLEC9A, CLIC1, CLIC3, CLK1, CLN6, CLSPN, CLTA, CLTC, CMC1, CMC2, CMIP, CMKLR1, CMTM6, CMTM7, CNN2, CNOT2, CNOT6L, CNST, CNTRL, COL6A2, COLQ, COMMD4, COMMD6, COPE, COPS3, CORO1A, CORO1B, COTL1, COX17, COX4I1, COX5A, COX5B, COX6A1, COX6B1, COX6C, COX7B, COX7C, COX8A, COXFA4, CPAP, CPNE3, CPSF6, CPVL, CREBBP, CREM, CRIP1, CRIP2, CRTAM, CRY1, CRYBG1, CSE1L, CSF2, CSK, CSNK2B, CSRNP1, CST3, CST7, CTBP2, CTCF, CTLA4, CTNNAL1, CTNNB1, CTPS1, CTR9, CTSA, CTSB, CTSC, CTSD, CTSH, CTSW, CTSZ, CUL3, CX3CR1, CXCL2, CXCL3, CXCR3, CXCR4, CXCR6, CXXC5, CYB5B, CYB5R3, CYBA, CYC1, CYCS, CYLD, CYP2S1, CYRIB, CYTH1, CYTIP, DAZAP1, DBF4, DBI, DBNL, DCAF7, DCK, DCP2, DCTN3, DCTPP1, DCXR, DDHD1, DDIT4, DDT, DDX11, DDX17, DDX39A, DDX39B, DDX3X, DDX5, DDX6, DEK, DENND2D, DEPDC1, DEPDC1B, DGKA, DGKD, DGKZ, DHFR, DHRS7, DHX15, DIAPH1, DIAPH3, DICER1, DLGAP5, DMTF1, DNA2, DNAJA1, DNAJB1, DNAJB14, DNAJC15, DNAJC8, DNAJC9, DNASE1L3, DNMT1, DNPH1, DNTTIP2, DOCK10, DOCK11, DOCK2, DOCK8, DOK2, DONSON, DPM2, DPP4, DPYD, DPYSL2, DSCC1, DSN1, DSTN, DTHD1, DTL, DTYMK, DUSP1, DUSP16, DUSP2, DUSP4, DUSP5, DUSP6, DUT, DYNC1H1, DYNC2I2, DYNLL1, DYRK1A, E2F1, E2F7, E2F8, EAF2, EBP, ECI1, ECT2, EDA, EEF1A1, EEF1B2, EEF1D, EEF1G, EEF2, EFHD2, EGR1, EGR2, EHBP1L1, EIF2S2, EIF2S3, EIF3A, EIF3E, EIF3F, EIF3G, EIF3H, EIF3I, EIF3K, EIF3L, EIF4A1, EIF4A3, EIF4B, EIF4G2, EIF4H, EIF5, EIF5A, ELAVL1, ELF1, ELK3, ELL3, ELOB, EMB, EML4, EMP3, ENC1, ENO1, ENO3, ENTPD1, EOMES, EP300, EPB41, EPC1, EPHX2, EPRS1, EPSTI1, ERBIN, ERH, ERN1, ERP29, ESCO2, ESYT2, ETNK1, ETS1, EVL, EWSR1, EXOSC8, EZH2, EZR, F2R, F5, FABP5, FAM107B, FAM111A, FAM111B, FAM117B, FAM13A, FANCD2, FANCG, FANCI, FANCL, FAS, FASLG, FAU, FBL, FBXL16, FBXO5, FCER1G, FCGR3A, FCMR, FCRL3, FCRL6, FDPS, FEN1, FEZ1, FGD2, FGFBP2, FGL2, FGR, FHIP1B, FHIT, FIBP, FKBP11, FKBP1A, FKBP5, FLNA, FLNB, FLOT1, FLT3, FLT3LG, FNBP1, FNBP4, FOS, FOSB, FOSL2, FOXM1, FOXN3, FOXO1, FOXP1, FOXP3, FRMD4B, FRYL, FTH1, FTL, FURIN, FUS, FXYD5, FXYD7, FYB1, FYN, G3BP2, G6PD, GABARAP, GABARAPL1, GADD45B, GADD45G, GAPDH, GATA3, GBP1, GBP2, GBP5, GCA, GCHFR, GCSAM, GDI2, GEN1, GFOD1, GGCT, GGH, GIMAP1, GIMAP5, GIMAP7, GINS2, GK, GK5, GLG1, GLIPR1, GLRX, GLRX5, GLS, GLUL, GMFG, GMNN, GMPS, GNA13, GNAI2, GNAS, GNB2, GNG2, GNG5, GNLY, GNPTAB, GOLGA4, GOLGB1, GPAA1, GPBP1, GPCPD1, GPR141, GPR171, GPR174, GPR183, GPR65, GPRIN3, GPX1, GRN, GSK3B, GSN, GSTK1, GSTM1, GSTO1, GSTP1, GTF3C1, GTPBP10, GTSE1, GUSB, GYG1, GYPC, GZMA, GZMB, GZMH, GZMK, GZMM, H1-0, H1-10, H1-2, H1-3, H1-4, H1-5, H2AC11, H2AC12, H2AC13, H2AC14, H2AC16, H2AC17, H2AC20, H2AC21, H2AC4, H2AC8, H2AX, H2AZ1, H2AZ2, H2BC11, H2BC15, H2BC9, H3-3A, H3-3B, H3C10, H3C2, H3C3, H3C4, H3C7, H3C8, H4C3, H4C6, HACD3, HADH, HAPLN3, HAT1, HAUS4, HCK, HCST, HDAC1, HDAC2, HDGF, HECA, HECTD1, HEG1, HELLS, HELZ, HERC1, HERC2, HIF1A, HIGD2A, HINT1, HINT2, HIPK1, HIRIP3, HJURP, HLA-A, HLA-B, HLA-C, HLA-DMA, HLA-DMB, HLA-DOB, HLA-DPA1, HLA-DPB1, HLA-DQA1, HLA-DQA2, HLA-DQB1, HLA-DQB2, HLA-DRA, HLA-DRB1, HLA-DRB5, HLA-E, HLTF, HMCES, HMGA1, HMGB1, HMGB2, HMGB3, HMGN1, HMGN2, HMGN3, HMMR, HMOX1, HNRNPA0, HNRNPA1, HNRNPA2B1, HNRNPA3, HNRNPAB, HNRNPC, HNRNPD, HNRNPF, HNRNPH1, HNRNPK, HNRNPL, HNRNPLL, HNRNPM, HNRNPR, HNRNPU, HNRNPUL1, HNRNPUL2, HOPX, HP1BP3, HPRT1, HSBP1, HSH2D, HSP90AA1, HSP90AB1, HSP90B1, HSPA1A, HSPA1B, HSPA5, HSPA6, HSPA8, HSPA9, HSPB1, HSPD1, HSPE1, HSPH1, HUWE1, ICA1, ICAM1, ICAM2, ICOS, ID2, IDH2, IDO1, IDS, IER2, IER5, IFI16, IFI30, IFI35, IFI44, IFI6, IFITM1, IFITM2, IFITM3, IFNG, IFNGR1, IFRD1, IFT25, IGF2R, IGFBP7, IGFLR1, IKZF1, IKZF2, IKZF3, IL10RA, IL12RB2, IL16, IL18R1, IL18RAP, IL2, IL23R, IL2RA, IL2RB, IL2RG, IL32, IL4I1, IL6R, IL6ST, IL7R, ILF2, ILF3, ILK, IMPA2, IMPDH2, INCENP, INO80D, INPP4A, INPP4B, INPP5D, INPP5F, INTS6, IQGAP1, IQGAP2, IRAG2, IRF1, IRF7, IRF8, ISG15, ISG20, ISYNA1, ITCH, ITGA1, ITGA4, ITGA6, ITGAD, ITGAE, ITGAL, ITGAM, ITGB1, ITGB2, ITK, ITM2A, ITM2B, ITM2C, ITPR1, ITPR2, ITSN2, IVNS1ABP, JAK1, JAK3, JAML, JARID2, JCHAIN, JMJD1C, JPT1, JUN, JUNB, JUND, KANSL1, KAT6A, KAT6B, KCNQ5, KCTD10, KDM2A, KDM5A, KDM6A, KHDRBS1, KIAA0930, KIDINS220, KIF11, KIF14, KIF15, KIF18A, KIF20A, KIF20B, KIF22, KIF23, KIF2C, KIF4A, KIF5C, KIFC1, KIR2DL4, KIR3DL1, KIR3DL2, KLF12, KLF2, KLF3, KLF4, KLF6, KLRB1, KLRC1, KLRC2, KLRC3, KLRC4, KLRD1, KLRF1, KLRG1, KLRK1, KMT2A, KMT2C, KMT2E, KMT5A, KNL1, KNSTRN, KNTC1, KPNA2, KPNB1, LAG3, LAIR1, LAIR2, LAP3, LAPTM5, LAT, LAT2, LBH, LBR, LCOR, LCP1, LCP2, LDHA, LDHB, LDLRAD4, LDLRAP1, LEF1, LEPROTL1, LFNG, LGALS1, LGALS2, LGALS3, LGALS9, LGMN, LIG1, LILRB1, LIMD2, LIME1, LIMS1, LITAF, LLGL2, LMNA, LMNB1, LMNB2, LNPEP, LPAR6, LPCAT1, LPP, LRBA, LRR1, LRRCC1, LRRFIP1, LRRN3, LSM2, LSM3, LSM4, LSM5, LSM7, LSP1, LSR, LST1, LTB, LTBP3, LTBP4, LTK, LUC7L2, LY6E, LYAR, LYL1, LYN, LYPLA1, LYST, LYZ, MACF1, MACROH2A1, MAD2L1, MAD2L2, MAF, MAGOH, MAL, MALT1, MAML2, MAN1A1, MAN2A1, MAP3K1, MAP3K14, MAP3K2, MAP3K5, MAP3K8, MAPK1, MAPRE2, MARCHF1, MARCHF6, MARCHF7, MARCKSL1, MAST4, MASTL, MAT2A, MATK, MAZ, MBD4, MBD5, MBNL1, MBNL2, MBP, MCL1, MCM10, MCM2, MCM3, MCM4, MCM5, MCM6, MCM7, MCMBP, MCTP2, MCUB, MDFIC, MDH1, MDM4, ME1, MEA1, MED13L, MED15, MEF2C, MELK, METRNL, MFHAS1, MFSD1, MGAT4A, MGAT5, MIF, MIS18BP1, MKI67, MKLN1, MLLT3, MND1, MNDA, MON2, MPC2, MPEG1, MPG, MPRIP, MPST, MRPL37, MRPL51, MRPL52, MS4A1, MSH2, MSH6, MSN, MSRA, MT-ATP6, MT-ATP8, MT-CO1, MT-CO2, MT-CO3, MT-CYB, MT-ND1, MT-ND2, MT-ND3, MT-ND4, MT-ND4L, MT-ND5, MT-ND6, MT1E, MT2A, MTHFD1, MTHFD2, MTMR1, MTSS1, MVP, MX1, MXD3, MXD4, MXI1, MXRA7, MYADM, MYBL1, MYBL2, MYC, MYCBP2, MYCL, MYH9, MYL12A, MYL12B, MYL6, MYO1F, MYO1G, MYO5A, MYO9B, MYOM2, MZT1, MZT2A, MZT2B, N4BP2L2, NAA38, NABP1, NABP2, NACA, NAMPT, NAP1L1, NAP1L4, NAPSA, NASP, NCAM1, NCAPD2, NCAPD3, NCAPG, NCAPG2, NCAPH, NCAPH2, NCF1, NCF4, NCK2, NCKAP1L, NCOA1, NCOA2, NCOR1, NCOR2, NCR1, NCR3, NDC80, NDFIP1, NDUFA11, NDUFA12, NDUFA13, NDUFA2, NDUFA6, NDUFA7, NDUFB1, NDUFB11, NDUFB2, NDUFB3, NDUFB6, NDUFB7, NDUFB9, NDUFC2, NDUFS6, NDUFS8, NDUFV1, NEDD9, NEFL, NEIL3, NEK2, NEK7, NELL2, NET1, NFAT5, NFATC2, NFIL3, NFKB1, NFKBIA, NFKBID, NFKBIZ, NGLY1, NHERF1, NIBAN1, NICOL1, NIN, NIPBL, NKG7, NKTR, NME1, NME2, NMUR1, NOG, NOL8, NONO, NOP53, NOP56, NOSIP, NPDC1, NPEPPS, NPIPB5, NPM1, NR1D2, NR3C1, NR4A1, NR4A2, NR4A3, NRARP, NRIP1, NRM, NSA2, NSD1, NSD2, NSD3, NT5E, NUAK1, NUCB2, NUCKS1, NUCLEOLIN, NUDC, NUDT1, NUDT21, NUDT8, NUF2, NUFIP2, NUP210, NUSAP1, NUTF2, OAS1, OASL, OAZ1, OAZ2, OCIAD2, ODF2, ODF2L, OGA, OGDH, OGT, OIP5, OPTN, ORAI2, ORC6, OSTF1, OTULIN, OXA1L, OXNAD1, OXSR1, P2RX5, P2RY11, P4HB, PA2G4, PABPC1, PABPC4, PABPN1, PACS1, PAFAH1B1, PAG1, PAICS, PAK1, PAM, PAQR4, PARK7, PARM1, PARP1, PARP14, PARP15, PARP8, PARPBP, PASK, PATL2, PAXX, PBK, PBX4, PBXIP1, PCBP1, PCBP2, PCED1B, PCLAF, PCM1, PCNA, PCNT, PCNX1, PCSK7, PDCD4, PDE3B, PDE4B, PDE4D, PDE7A, PDIA3, PDIA6, PDLIM1, PDS5B, PECAM1, PELI1, PFDN5, PFKFB3, PFN1, PGAM1, PGK1, PGLS, PGP, PHACTR2, PHB2, PHC3, PHF19, PHF3, PHIP, PHLDA1, PHTF2, PI16, PICALM, PIF1, PIK3AP1, PIK3IP1, PIK3R1, PIM1, PIM2, PIMREG, PIP4K2A, PITPNC1, PJA2, PKM, PKMYT1, PKN2, PLAAT3, PLAAT4, PLAC8, PLCB1, PLCG2, PLCL2, PLEK, PLEKHA2, PLEKHB1, PLEKHG3, PLEKHM2, PLIN3, PLK1, PLK4, PLP2, PLPP1, PLSCR1, PLSCR3, PLXND1, PMAIP1, PMVK, PNISR, PNN, PNP, PNRC1, POC1A, POLA1, POLA2, POLD1, POLD2, POLD3, POLD4, POLDIP3, POLE3, POLQ, POLR1H, POLR2A, POLR2G, POLR2J3, POLR2L, POMP, PON2, POP4, POU2AF1, PPA1, PPIA, PPIB, PPIF, PPIH, PPM1G, PPP1CA, PPP1CB, PPP1CC, PPP1R10, PPP1R12A, PPP1R14B, PPP1R15A, PPP1R15B, PPP1R18, PPP2CA, PPP2R5A, PPP2R5C, PPP4C, PPP4R3A, PPT1, PRC1, PRDM1, PRDM2, PRDX1, PRDX2, PRDX3, PRDX5, PRDX6, PRELID1, PREX1, PRF1, PRIM2, PRKACB, PRKCA, PRKCH, PRKDC, PRMT2, PRNP, PROK2, PRPSAP1, PRR11, PRR13, PRR5, PRR5L, PRRC2B, PRRC2C, PRSS23, PRSS35, PSAP, PSIP1, PSMA2, PSMA3, PSMA4, PSMA5, PSMA6, PSMA7, PSMB1, PSMB2, PSMB3, PSMB6, PSMB8, PSMC3, PSMD14, PSMD3, PSMD8, PSME2, PSME3, PSME4, PSMG2, PSRC1, PTBP1, PTBP3, PTEN, PTGDR, PTGER2, PTGER4, PTMA, PTMS, PTP4A2, PTPN12, PTPN18, PTPN22, PTPN4, PTPN6, PTPN7, PTPRC, PTPRE, PTPRJ, PTTG1, PUM2, PXMP2, PXN, PYHIN1, R3HDM4, RAB11FIP1, RAB18, RAB31, RAB32, RAB3GAP1, RAB5IF, RAB7B, RAB8A, RAB8B, RABGAP1L, RABL6, RAC1, RAC2, RACGAP1, RACK1, RAD21, RAD51, RAD51AP1, RAD51C, RAD54L, RALGAPA1, RALY, RAN, RANBP1, RANBP2, RAP1B, RAP2A, RAP2B, RAPGEF1, RAPGEF6, RASA2, RASA3, RASGEF1B, RASGRP1, RASGRP2, RASGRP3, RASSF1, RBBP4, RBBP7, RBBP8, RBKS, RBL1, RBL2, RBM17, RBM25, RBM3, RBM33, RBM39, RBM6, RBM8A, RBMS1, RBMX, RBPJ, RBX1, RC3H1, RCAN3, RCBTB2, RCC1, RCC2, RCSD1, REEP4, REL, RESF1, RETREG1, RFC1, RFC2, RFC3, RFC4, RFC5, RFWD3, RGCC, RGS1, RGS10, RGS2, RHEB, RHOA, RHOB, RHOC, RHOG, RHOH, RICTOR, RIF1, RILPL2, RIN3, RIPOR1, RIPOR2, RMI2, RMND5A, RNASEH2A, RNASEH2B, RNASEH2C, RNASEK, RNASET2, RNF125, RNF149, RNF157, RNF166, RNF19A, RNF213, RNF214, RNF38, RNPS1, ROCK1, ROMO1, RORA, RORC, RPA1, RPA2, RPA3, RPL10, RPL10A, RPL11, RPL12, RPL13, RPL13A, RPL14, RPL15, RPL17, RPL18, RPL18A, RPL19, RPL21, RPL22, RPL22L1, RPL23, RPL23A, RPL24, RPL26, RPL27, RPL27A, RPL28, RPL29, RPL3, RPL30, RPL31, RPL32, RPL34, RPL35, RPL35A, RPL36, RPL36A, RPL36AL, RPL37, RPL37A, RPL38, RPL39, RPL39L, RPL4, RPL41, RPL5, RPL6, RPL7, RPL7A, RPL8, RPL9, RPLP0, RPLP1, RPLP2, RPS10, RPS11, RPS12, RPS13, RPS14, RPS15, RPS15A, RPS16, RPS17, RPS18, RPS19, RPS2, RPS20, RPS21, RPS23, RPS24, RPS25, RPS26, RPS27, RPS27A, RPS28, RPS29, RPS3, RPS3A, RPS4X, RPS5, RPS6, RPS6KA3, RPS7, RPS8, RPS9, RPSA, RRAS2, RRM1, RRM2, RSL1D1, RSL24D1, RSRP1, RTKN2, RTN3, RTRAF, RUBCNL, RUFY3, RUNX1, RUNX2, RUNX3, RUVBL2, S100A10, S100A11, S100A4, S100A6, S100B, S1PR1, S1PR4, S1PR5, SAC3D1, SACM1L, SAE1, SAMD1, SAMD3, SAMD9, SAMHD1, SAMSN1, SARAF, SARS1, SASH3, SAT1, SATB1, SCAF11, SCART1, SCCPDH, SCLT1, SCML1, SCML4, SCP2, SEC11A, SEC14L1, SEC61B, SELENOH, SELL, SELPLG, SEM1, SEMA4D, SEPTIN6, SEPTIN7, SEPTIN8, SEPTIN9, SERBP1, SERF2, SERINC5, SERP1, SERPINB6, SESN1, SESN3, SET, SETD2, SETD6, SETX, SF1, SF3A2, SF3B1, SF3B2, SF3B4, SFMBT2, SFPQ, SGK1, SGO1, SGO2, SH2D1A, SH2D1B, SH2D2A, SH2D3C, SH3BGRL, SH3BGRL3, SH3BP5, SH3TC1, SH3YL1, SHCBP1, SHLD2, SHMT1, SHMT2, SHTN1, SIDT1, SIK3, SIPA1, SIRPG, SIT1, SIVA1, SKA2, SKA3, SKAP1, SKAP2, SLA, SLA2, SLAMF1, SLAMF7, SLBP, SLC15A4, SLC16A3, SLC1A4, SLC20A1, SLC25A11, SLC25A3, SLC25A39, SLC25A5, SLC25A6, SLC2A3, SLC38A1, SLC38A2, SLC39A10, SLC40A1, SLC44A1, SLC4A10, SLC4A7, SLC75A1, SLC7A5, SLFN12L, SLFN13, SLFN5, SMAD7, SMAP2, SMARCA2, SMARCA5, SMARCB1, SMC1A, SMC2, SMC3, SMC4, SMCHD1, SMDT1, SMG1, SMIM14, SMS, SNRNP25, SNRPA, SNRPB, SNRPC, SNRPD1, SNRPD2, SNRPD3, SNRPE, SNRPF, SNRPG, SNRPN, SNTB2, SNX10, SNX3, SNX5, SNX9, SOCS1, SOCS3, SOD1, SOD2, SON, SORL1, SOS1, SP100, SP110, SPAG5, SPAG9, SPATA13, SPATS2L, SPC24, SPC25, SPDL1, SPEN, SPI1, SPINT2, SPN, SPOCK2, SPON2, SPPL2A, SPRY1, SPRY2, SPTAN1, SPTBN1, SQSTM1, SREK1, SRGN, SRP14, SRP9, SRPK2, SRRM2, SRSF1, SRSF10, SRSF11, SRSF2, SRSF3, SRSF5, SRSF7, SRSF9, SSBP3, SSBP4, SSH2, SSRP1, ST13, ST8SIA4, STAG3, STAM, STARD3NL, STAT1, STAT3, STAT4, STIL, STIM2, STING1, STIP1, STK10, STK17A, STK17B, STK25, STK32C, STK38, STK39, STK4, STMN1, STMN3, STOM, STOML2, STT3B, STX12, STX7, SUB1, SUMO2, SUMO3, SUN2, SUPT16H, SUSD3, SUZ12, SWAP70, SYK, SYNC, SYNE1, SYNE2, SYNGR1, SYNRG, SYPL1, SYTL2, SYTL3, TAB2, TACC3, TAF15, TAGAP, TAGLN2, TALDO1, TANK, TAOK1, TAOK3, TAP1, TAPBP, TASOR2, TBC1D31, TBC1D4, TBL1XR1, TBX21, TC2N, TCEA1, TCEA3, TCERG1, TCF19, TCF25, TCF7, TCL1A, TCP1, TENT5C, TERF2IP, TESC, TESPA1, TET2, TFDP1, TFDP2, TGFB1, TGFBI, TGFBR2, TGFBR3, THEM4, THEMIS, THEMIS2, THOC3, THRAP3, TIAM1, TIGIT, TIMELESS, TIMM10, TIMM8B, TIMP1, TIPARP, TK1, TKT, TLE1, TLE4, TLE5, TLK1, TLN1, TLR10, TM9SF3, TMEM106C, TMEM107, TMEM109, TMEM123, TMEM131L, TMEM141, TMEM204, TMEM238, TMEM50A, TMIGD2, TMPO, TMSB10, TMSB4X, TMX1, TNF, TNFAIP3, TNFRSF18, TNFRSF1B, TNFRSF25, TNFRSF4, TNFRSF9, TNFSF10, TNFSF12, TNFSF14, TNFSF9, TNIK, TNIP3, TNKS2, TNRC6B, TOB1, TOMM20, TOMM5, TOMM7, TOP1, TOP2A, TOP2B, TOPBP1, TOX, TOX2, TPD52, TPGS2, TPI1, TPM3, TPM4, TPMT, TPR, TPRKB, TPST2, TPT1, TPX2, TRA2B, TRABD2A, TRADD, TRAF3IP3, TRANK1, TRAPPC1, TRAPPC10, TRAT1, TRIB2, TRIM28, TRIM33, TRIM59, TRIO, TRIOBP, TRIP12, TRIR, TROAP, TRPM7, TSC22D3, TSHZ2, TSPAN14, TSPAN15, TSPAN2, TSPAN3, TSPAN32, TSPOAP1, TSPYL2, TTC14, TTC16, TTC17, TTC3, TTC38, TTC39C, TTF2, TTK, TTN, TUBA1B, TUBA1C, TUBA4A, TUBB, TUBB4B, TUBG1, TUT4, TXK, TXN, TXNDC17, TXNDC5, TXNIP, TYMP, TYMS, TYROBP, UBA2, UBA52, UBALD2, UBB, UBC, UBE2A, UBE2C, UBE2D3, UBE2F, UBE2I, UBE2J1, UBE2N, UBE2R2, UBE2S, UBE2T, UBE2V1, UBL7, UBQLN2, UBR2, UBR5, UBXN1, UCP2, UFD1, UGP2, UHRF1, UNG, UQCC2, UQCR10, UQCRB, UQCRC1, UQCRFS1, UQCRH, UQCRQ, USP1, USP10, USP15, USP24, USP25, USP34, USP36, USP47, USP9X, UTRN, UXT, VAC14, VAMP2, VAMP8, VANGL1, VAV3, VCL, VDAC1, VDAC2, VDAC3, VIM, VMP1, VPREB3, VPS13A, VPS13B, VPS13C, VRK1, VSIR, WAS, WDFY4, WDHD1, WDR1, WDR26, WDR76, WEE1, WIPF1, WNK1, WSB1, WWP2, XBP1, XCL1, XCL2, XCR1, XPO1, XRCC5, XRCC6, XRN1, YARS1, YBX1, YBX3, YEATS4, YPEL5, YWHAB, YWHAE, YWHAH, YWHAQ, YWHAZ, ZAP70, ZBTB16, ZBTB20, ZBTB38, ZC3H12A, ZC3HAV1, ZDHHC12, ZDHHC20, ZEB2, ZFAND3, ZFP36, ZFP36L1, ZFP36L2, ZGRF1, ZMYM2, ZNF207, ZNF292, ZNF331, ZNF367, ZNF385A, ZNF638, ZNF683, ZNRF1, ZWINT, ZYX

Column: 262_2025_4146_MOESM7_ESM.xlsx-Tclus_DGE-LTB
Genes (48): AQP3, CRIP1, EEF1A1, EEF1B2, EEF1G, EEF2, FXYD5, GPR183, IL7R, KLF2, LDHB, LEF1, MAL, NOSIP, RPL10, RPL10A, RPL11, RPL12, RPL13, RPL14, RPL18, RPL18A, RPL29, RPL32, RPL34, RPL36, RPL39, RPL4, RPL5, RPL9, RPLP0, RPS12, RPS13, RPS18, RPS2, RPS25, RPS28, RPS4X, RPS5, RPS6, RPS8, RPSA, S100A11, SELL, TCF7, TIMP1, TPT1, VIM

Column: 262_2025_4146_MOESM8_ESM.xlsx-M1_M2_Mac-Unnamed_1
Genes (55): ARG1, ARG2, CCL13, CCL17, CCL18, CCL20, CCL22, CCL24, CCL4, CD14, CD163, CD200R1, CD274, CD276, CD68, CLEC7A, CSF1R, CST3, CTSA, CTSB, CTSD, EGF, FASLG, FCER2, FCGR2A, FN1, HLA-DRA, HLA-DRB1, HLA-DRB5, IL10, IL1R2, IL1RN, IL4R, IRF4, LY75, LYVE1, MARCO, MMP14, MMP19, MMP9, MRC1, MSR1, PDCD1LG2, PTPRC, TGFB1, TGFB2, TGFB3, TNFSF12, TNFSF8, VEGFA, VEGFB, VEGFC, VEGFD, VTCN1, WNT7B
